Paper: PMC4673155 (part 1 of 2)
Source: Rummagene, which extracts columns of genes from supplementary tables. Genes are given as human symbols even where the study used another organism, and not in the table's order.

Column: oncotarget-06-22179-s002.xls-Table_S2-Unnamed_13
Caption: tissues that encompass normal tissues, PTs, and CLMs from 19 CRC patients with CLMs (**Supplementary Table S1**)
Genes (2052): NPNT, TTYH3, NRXN1, GABRE, HOMER1, ISLR, EGR2, ESPL1, SPMAP1, KLHL8, STK25, DNAH5, TPO, FLII, WBP1L, GAD1, ACCSL, IL10, RNF151, SERPINI2, MBD1, KCNQ2, AKAP13, PLLP, EXOC7, OR4D5, PRB2, CCDC110, ZSWIM8, PLEKHD1, TARS1, ZNF737, LSP1, FLNA, TRDN, DDHD2, LIPE, GRIK1, EEFSEC, NFIX, MAGEB18, ASB5, TECRL, CNTN5, SH3PXD2A, NCAM2, KRT18, TRIM22, RBM33, SLC13A1, HELQ, ZNF236, PRAMEF11, MBNL1, PPFIA3, EDA, NXPE4, PRKAG3, FASTKD5, GSG1, IGSF10, TMPRSS12, DZIP1, PPFIA1, TRIP11, ATP9A, DLGAP3, FGF17, RNF31, HDAC9, XBP1, CHMP1A, RPL7, ABCD3, HAO1, CD200R1L, DAB1, PCARE, DDR1, FOXB2, ACTR8, SCN4B, HKDC1, BPIFB2, SBF2, BLTP1, NIPSNAP2, TRMT1L, COL22A1, KAT6A, KDM2A, SERPINI1, COLEC12, MARK4, FBN2, FGA, SLC35G5, AGMO, PKP3, NLE1, SEC22C, TMEM94, JMJD1C, LGALS9C, MYOCD, KRABD5, GNE, POLR3H, CHRNB3, KCNMB4, OR10T2, NES, DCX, OR52E8, RABGGTB, AHCYL2, ME3, CD163L1, ATM, MYEOV, USP1, SRP19, GPR37L1, MAP4K5, CCAR1, TLE1, HSPB8, ACTA2, OSMR, SOX9, USP43, TMEM63C, CSF2RB, KCTD4, CLCNKA, ITPR1, BLTP2, SLC6A16, LSS, C2orf78, TSFM, TCOF1, CENPE, CYB5R3, CFTR, DHX30, MYH10, ING1, NSD2, DENND2C, TPTE, GPR68, WDFY4, DSG2, AMER1, OGDHL, ADAD2, GPR158, IL16, KCNT1, SLC6A1, CHRNE, HUWE1, UPF1, EXT1, ROBO1, ZNF852, STARD3, NDUFA5, PITPNM2, DOT1L, CDH26, HCN3, AKAP9, DISP1, CATSPERT, KIF1A, ATG3, DNAJC17, FHIP2A, OR5I1, NLN, RUFY3, DMD, ZFP42, JAK3, CAVIN2, TOMM70, OBSCN, KAZALD1, ZP4, MGAM, KCNA5, PTPRK, ARID4B, VIRMA, USHBP1, ZNF155, SEMA4A, C5orf22, FBXO30, IFT43, HAVCR2, FAF1, ANKRD10, NOS1, ACSS3, SCN11A, POGLUT1, ACTRT1, PALS1, LCNL1, CNTRL, MRGPRX3, CACNA1C, HIRIP3, GLT8D2, PTPRA, DHX37, MGA, NEK10, POLR3A, KIAA1549L, S100A5, SERPING1, GRM4, GHSR, GJB6, TRPM2, ADH7, DIP2C, LILRA5, MAGEC3, NR2C1, OR4E2, IGDCC3, UTRN, TTC13, KLF12, LRRC14, YBX3, AP2B1, PSMC2, CRTC2, GLYAT, OLFM4, IGF2R, CARD10, GLYR1, TRIM2, GLI3, SYCE3, UBQLN4, BCAM, WSCD1, PIGR, ADAMTS9, TMEM232, SLC18A3, DSEL, ASTN2, ZNF317, ATRX, GYS2, FGF13, TRPM6, PHKA2, INTS15, RAI1, CHST5, SMG7, ZNRF4, ESD, ACOT12, AGBL2, PTCHD3, GPR6, MED23, TIGD5, SPATA6L, CBLN2, CADM1, WWP2, FLCN, LCE1F, NF2, DUOX1, ABHD10, PCLO, SLC25A2, CDYL2, CAMKV, PDZD4, WASL, CALN1, MRGPRE, DNAH10, NPR2, OR51F2, MUC15, EVC2, FAM131B, ZNF705G, SULT1E1, SIRT4, ADCY4, TMPRSS15, SYCP2, XKR9, SOAT1, ZNF835, TPTE2, EPB41L1, ZNF683, H3-4, PTGS1, RNF34, MYO15A, ESRP1, ATG2A, CRIM1, SYT13, UCN2, COXFA4, PLAUR, ACVR1B, MAML3, CAVIN4, MEGF8, EGFLAM, SORBS3, ZNF563, SLC7A2, USP54, PGA5, CTNNA2, TTC21A, COL27A1, MAN2B2, APCDD1L, AMPD1, CLU, MED4, ADAD1, CSPG4, ZNF626, KLHDC8B, SCARB1, CTIF, DHX36, OR4K15, SYTL1, SACK1E, DDX54, DCHS1, VPS13B, MTARC2, ZFP90, SCLT1, ANKRD7, ZNF106, TOR3A, SCUBE1, COBL, CSTF3, SSTR4, TBC1D14, ETFA, ATP2B2, CEACAM19, SDC1, ZSCAN10, SMC1A, RLF, INPPL1, ANKRD26, ROGDI, PDCL2, CNKSR3, ADAMTSL2, ASB13, ANKRD24, ANKRD30B, MOS, AVPR1B, ZDHHC3, RAB12, AXDND1, KCNAB1, RALYL, KCNG4, CYP24A1, SERPINE3, TAOK2, MAST4, VRK2, CLP1, ATXN7L1, FOXN3, DOCK10, PCNX1, CNOT12, TREML2, SHCBP1L, NTHL1, CHRNB2, UBTF, PDE11A, TRAM1, DST, CFAP43, RPAP1, ANKRD11, ZNF304, PPARA, DCLK3, GALNT3, POLR1F, SLC39A2, FAT3, KCMF1, CD37, RAC3, SLC4A1AP, RIPOR3, C8orf34, ST18, FOXP4, KIAA0753, SECISBP2, ZNF845, IQCB1, GPR155, APOB, IFNK, METRNL, SACK1C, CCDC83, NAPRT, CEP170B, LTF, ATN1, MYO3A, TNP1, SDK2, NALCN, NHSL1, DENND3, LRRC8E, UPP1, SYT3, STING1, PPP2R2C, DLL4, HK2, GPR65, VWA2, CDK10, SPATS1, SLCO5A1, ARMCX1, FMR1NB, SLC71A1, OR5M11, CLPTM1L, MAP2, ZSWIM2, LST1, PCDHGA6, HRC, KCND2, SYT12, TH, CNOT4, OR10V1, RBMXL3, TNRC18, LNP1, KIF11, PHKG1, KLC3, SLX4, OR2T33, PDILT, SVOPL, SLC12A6, MED16, SCN1A, ARHGEF5, RIMBP3B, CARMIL3, ARPP21, MACF1, CD101, BRWD1, ELF1, STAT6, GRM8, TEX15, SCTR, SMARCD1, IGSF22, ROBO4, BBX, RPTOR, POP1, TRPS1, CAMTA1, SPAST, BMPER, UPK3A, AMHR2, RND1, HIRA, TPSB2, SGIP1, CASP1, GREB1, MED24, PFKFB3, DDIAS, KCNA4, HRH2, CFAP298, PTPRJ, KLK11, OR51E1, MINDY1, GPR4, SLC25A44, C3orf38, COL6A1, BOC, FCHSD1, FBXO38, DCTN1, ABCC8, GRIA4, EPRS1, TRAPPC11, GUCY1B1, VWA5B1, STARD13, AKAP6, GRSF1, CEP250, CIC, EBF1, SYNPO2, CYP2A13, TTLL7, OCA2, GABRR1, OR13D1, CHRND, MLNR, KRAS, WDR12, EDRF1, ZNF468, KLHL17, TAAR1, MYRF, GRK1, ZNF536, ZGRF1, NGFR, POP4, COX15, TIMM50, TAF1, LRCH2, ANKK1, DIDO1, ITSN2, ANKAR, SKOR1, WFS1, ACYP1, AMY2B, UBN1, TRAPPC12, GRB2, GOLGA2, SZT2, ITIH4, LOXHD1, DCAF8L1, MINDY2, WNK2, RHEX, SUSD2, SNTG1, OR5H14, TBC1D26, CYFIP1, SLC18A1, JAKMIP3, ALDH1A1, PGM1, NOP53, PON3, NRAP, MLXIPL, IRGC, GBA1, PLEKHH1, TBC1D22B, SNRNP48, GRIA1, CNR1, ARAF, DDX27, BUB1, COL6A2, SMARCD2, BPTF, SLC32A1, RPS8, ZNF43, DRP2, IL17RD, PRODH2, MTERF4, MUC20, PCDHB16, STXBP5L, VANGL1, DDX56, CNTN3, KCNH2, CLIC1, CYP4X1, GLYATL2, TOP2A, KSR1, BCAR1, ZBTB5, CXCR2, NT5C3B, OTOA, PLXDC2, BRME1, SIPA1, SPTA1, KHDRBS3, PPARGC1A, TOX2, AGRN, PHLDB3, MED12L, VPS41, SULF1, PRKCA, ZNF333, SALL4, ABCA12, SAC3D1, UMODL1, GATAD1, ZSWIM1, SMIM21, LUZP2, ARHGEF11, PLEKHG3, SPEN, PCNT, PLCXD2, TMPRSS11B, PDYN, MYO7A, STAT5B, IL9R, PRMT6, HMCN1, MTRF1, TCHH, PI4KA, MRC2, MYH6, INTS7, TNC, LRRC10, FABP6, LTBP1, IRX3, BBOX1, KIF4B, PPP1R10, NLRC3, REL, CNTNAP3, EFNB2, PEX11A, GK5, LAMC3, SNUPN, HDAC4, HNRNPH3, KARS1, SAMD9L, PRUNE1, ZBTB6, SDC3, KIF16B, PAWR, DRG2, ERC2, MAP3K14, KRT74, ELL, MKI67, MDGA2, PPFIA2, GNGT1, FGF14, TG, LYPD1, ZNF674, SCFD1, QRICH2, CUL2, DHRSX, GPR151, MATN3, IHO1, WNT10A, ADISSP, SPATA31D1, POTEH, CRLF2, ADGRL2, ATG2B, TSC2, SLC35G6, AKAP8, NLRC4, PAX7, C11orf87, ZFP64, PISD, CAPRIN2, MAML1, STAP2, CAPN10, KANK1, NFIC, PIK3CA, SPATA31A6, ZMYND11, ANKHD1, RASGRP3, USH2A, TENM2, CASKIN1, ADGRV1, TMLHE, ACAD9, VPS9D1, ZNF841, CNOT1, SPAG7, CDCA2, ARMH3, NELFA, APC, DCLK1, HECTD4, CHD5, VPS26A, CORO1A, HNRNPL, NPHS1, SMYD4, LRFN5, H1-2, COPS8, SPIRE2, CSH2, MBD6, MYH7, FXR1, ECM2, KCNH1, BMP10, PDXDC1, SLCO2B1, MYB, CCDC150, GCN1, TSR3, CARNS1, NNT, HLA-DOB, AKTIP, SPMIP6, PKP4, PTPRS, CUL5, FZD1, TAPT1, EN1, SMAD3, FAM90A1, MEA1, NEFH, NRK, MMP13, KIN, TTC16, GBP5, ITGB7, MPO, MEF2C, ZEB1, LAPTM4A, PARVG, MAPT, SH3TC1, DYSF, FSD1L, CLEC4D, PDE5A, NUFIP1, USO1, FRAS1, SLFNL1, LTAP1, ARHGAP31, PCNX3, CDCA5, KRABD2, SLC25A23, BAG6, ELAC2, COG4, GAA, EEF2KMT, HOXB9, CHRM3, OR52B2, SYT1, METTL14, TTN, SMG8, CYRIB, STRA8, GPHN, ADAMTS8, SKIDA1, SLC60A1, TXNDC5, SSH1, RNF10, DPYS, LLGL2, RASAL1, GAB1, SUPT7L, FSIP2, GBF1, AKR1C1, TRIM29, VKORC1L1, GMPS, NUDT1, DRC5, LRP3, SOS1, ZNF548, DENND2A, PPP4R3A, ARHGEF12, ADA, FUT2, WDR44, SVEP1, CARD11, ATP2B3, RYR3, HNRNPDL, AHI1, PTPN11, ZNF618, EIPR1, TLR4, SCN5A, MYH13, PARP2, RFX3, KIF13B, NDST4, ADGRG1, TUBGCP6, MRPS27, SLC6A7, HFM1, C8orf82, MRPS18A, WDR24, UBR4, HSPBAP1, FNIP1, ZNF347, CORO7, PIKFYVE, INTS1, TCF3, GRIN2A, CCKBR, PCID2, PIK3C2B, CNOT8, DDX20, HERC1, CNTNAP1, ACO2, PSTPIP1, ROS1, DNMT3B, CSMD2, OPN1MW, FSD2, CCDC169, GJB4, JUP, ETV3L, EML3, YIPF3, DHX33, FBN3, EXTL3, BCAS4, ZBTB17, INPP4B, PTBP3, PLCZ1, MYO10, PNPLA3, ACTN2, SNX15, ARID5B, PPP1R3G, OR1F1, CYB561, BCL9L, ATP13A1, RALGAPA2, AHSA1, DEF8, CDH6, ZFPM1, PRUNE2, SLC34A2, CUL7, ZNF793, AGO3, GAPVD1, KIF7, CCDC78, TP53, ZC3H14, ARHGEF3, PDZD8, DPH6, GAS2L1, LRRC66, TF, NBPF14, FMNL2, ANKRD45, PLEKHB1, COLGALT1, ANO5, SPTBN5, RAPGEFL1, WHRN, DNAH12, RBFOX1, GPR84, UBAP2L, MEGF9, VPREB3, GALK2, AP1G2, RAI14, ATP13A3, GRID1, CDR2, TMPRSS9, TEC, HGF, CRTAC1, PIK3R5, ADAMTS20, PRPF6, DIP2A, ARMH4, CCDC39, ANO3, MRPL38, TLR2, SPECC1L, ENTPD3, DDX39A, TGFB3, FPR2, FAM24B, ANKRD34B, RNF213, KCNC1, ZNF534, MTR, ITGB6, TAF5L, CRNN, RAET1L, LRP1, NELL1, KMT2E, OVGP1, MAGEB6, CTDP1, SRM, FBL, ANKMY2, SOX15, DSCAML1, PIAS4, TNRC6B, SCAI, GATAD2A, PPEF1, NUP205, USP37, RNF41, PHRF1, ESR1, PROKR1, SNAP25, ZC3H18, PIGU, ATP11A, KCNB1, NRROS, SIGLEC5, PPP1R3C, GATA2, ARID4A, ARMC12, ASTE1, PLEKHG2, NARS2, TFB2M, CC2D1A, FSTL1, CCDC170, MMEL1, CMSS1, NTRK3, ANKRD30A, VEGFC, BRINP3, INSC, TCF7L2, PARP8, THAP12, FHL5, PPP2R1A, INTS10, MECOM, EYA4, ATP10A, CLCN1, CDON, BTBD18, SND1, ZNF641, ADGRG6, RNF115, CACNG8, ZNF624, KCNA3, HCAR2, MYO16, TMEM101, CEP85L, LRP5, TRMO, NEK9, LILRB1, CCN6, TAS2R31, TAF4, SIPA1L1, NLRC5, TRIML1, HACD2, MTAP, TMTC2, INSYN2B, DMGDH, MYT1, MAP1B, PLXNA3, ATP11B, GRM6, COQ8A, ANO7, GPA33, HDAC2, TESPA1, FUBP1, POLL, CDKAL1, TMTC1, OTOGL, BHLHA15, TCF20, DNAH11, LUM, ANGPT2, KCNH5, IPO5, CINP, WBP4, DYNC2H1, ARC, TOP2B, PASK, DAB2IP, RPL9, SENP7, SF3B3, FGD5, SUSD4, SHROOM1, IQSEC1, PLA2G5, PPFIBP2, TNFAIP2, QSER1, CSMD3, ROBO2, PAN2, CEP83, SGO2, TMPRSS11F, AKAP12, SMURF2, OR4D11, PTEN, TRIM64C, IDI2, PIPOX, BMAL2, SLITRK5, RGS11, NUP37, OLFM1, GRM2, MMP14, LPAR1, DIS3L2, TMPRSS11A, ATP10B, FBXO32, GFRA1, SBNO2, PCDHB7, OR2M5, SIDT2, GABRB2, FAM76A, EXOSC5, ENG, TSHZ2, DPM1, LTBP3, ROCK1, FBXW7, BNC1, STRN3, OR2T1, FLG, AFAP1L1, EPCAM, GLIS1, DPP9, ATP8A1, PRKDC, PDZD2, CCNYL1, XPO4, CDH1, RPS6KA2, EHD4, ATP5F1A, WSB2, VPS13D, TEKT4, ANKRD36, SMAD5, RAB8B, SPTB, ZNF518B, MEX3B, PXDN, VCAN, SRRM4, BTBD9, NEK2, RBM45, PWP1, BDH2, OXCT1, DNM2, PTAR1, ZBED1, PEX13, SMG1, SRSF6, KMT2C, ITGB4, DCLRE1A, PAPOLA, CDH4, HEATR1, CYRIA, IFNLR1, TGFBR2, THEMIS2, ZNF418, SRCAP, DCP2, MYH7B, MAP4K4, TBC1D28, PIEZO1, SYNE1, GRIA3, THSD7B, MIIP, DOK2, CFAP61, TDP2, SLC24A1, PTPN21, WWC3, RBFOX2, COBLL1, TRPC7, ABCB5, ETV5, KAT7, TMEM179B, ECSIT, PAQR9, ZNF135, ADGRA3, MICAL1, TENM4, EPAS1, TESK1, IL17C, BRD4, ZNF91, TNR, MYO9A, ABCA8, MCC, ZNF80, SIGLEC7, SMPDL3B, OR51L1, MUC2, NBN, RFX4, SELENON, CAPN11, SLC38A5, VEPH1, ATP4A, UBE4B, EPHB1, CELSR1, KLHDC7A, MAGI1, KRABD3, HYDIN, ATE1, PLCL1, USP9X, PSPN, RASAL2, DSG4, CFAP161, CD200, SCN7A, XIRP1, IQCE, CCDC69, BEAN1, CYSLTR2, BMI1, MTHFSD, B4GALT2, SIGLEC12, DNAAF3, POLD3, IRF7, GCC2, ACOT11, TMEM38A, ARHGAP42, FLNC, FREM2, TRPC5, IGFN1, TECTA, HNRNPC, PRDM9, NFE2L1, ABHD1, ITGA7, CARS1, DHTKD1, TANC1, SLC6A5, IVL, RAD50, GPRASP3, ALDH1B1, EIF2B2, GRK6, DIS3, VPS33B, SYNE2, PCP4L1, OR8U3, RGPD4, GNPAT, SETX, NPVF, JAM2, LRIG3, CALHM2, HPSE2, KRT14, CORO1C, RIOX1, COL5A1, ADAM29, MYH9, OR4X2, CFAP90, FRMD1, WNK3, SDR9C7, MAP3K9, ERICH3, USP36, KRTAP13-1, WASHC5, IFT54, ATAD2B, NR3C2, NUP188, KIF27, STOML3, CNDP1, NBEAL2, NALF2, MRNIP, LHX2, OSBPL11, ZDBF2, KANSL2, BLZF1, NET1, ASXL3, SPARC, MN1, CASP14, FANCA, CDHR5, CSN1S1, COL19A1, UGT2B11, RASA1, INPP4A, SCMH1, HHIPL2, GGNBP2, TRPM4, PDE4DIP, LRP1B, CAV1, CHD3, SPTAN1, ZNF506, AKNA, NUP133, CES1, WDR90, SOCS4, MDN1, ZNF320, LZTS3, PRADC1, TUB, KNDC1, DNAI4, THSD4, CRY2, ODAD2, HELZ, NAA35, KDR, CHD2, LGR4, IGSF9B, ABCF3, PABPC1, RASGRP1, AFAP1, MYLK, ACTR2, ZC2HC1A, KIF2B, SMAD4, CRACD, BRPF1, CDK13, SMR3B, MYBL2, NCR1, FAT1, ATL3, KRTAP19-8, PSD2, SCUBE3, CSMD1, IQCF1, ITGA6, STAB1, PCDH10, ZNF528, DNAH8, SSR3, ENTPD5, SNAP23, ABLIM1, B3GNT3, ABCC6, SOX6, ARL10, LGI2, CPAMD8, SLITRK6, DMBT1, C1QTNF2, NBEA, ATP7A, SAMD4B, UNC80, FCRLB, OR2T2, ZNF672, REX1BD, LRSAM1, TTC1, MYCBP2, RAB5B, KCNA2, R3HDM1, OR2K2, CRAT, ADAMTS18, TNFRSF18, PCDHA2, KLHL6, TUBA1A, GLB1L2, TINAG, RASGRF1, GRM7, FZD10, SERP1, SASH1, DNAAF5, VSTM1, NRG3, VIL1, NIN, OR5H1, PLEKHA7, PRR35, JPH2, GLB1L3, SHROOM3, SLC26A11, GAD2, CPLANE1, TXLNB, PDE12, MCF2L2, KATNAL2, ARHGAP44, PPP1R12B, BRAT1, JADE3, HOOK2, PKN2, HAPLN4, MCTP2, DNHD1, SFRP4, SAXO6, PLCD1, SLC29A3, SETDB1, LLPH, GZMH, PREX2, SPIN4, TRMT61A, ORAI2, CHRAC1, MYO5B, CNTN6, ZCCHC10, VPS45, GBP1, GALNT18, NPBWR1, ROPN1B, ARHGEF17, FBXO41, EPHB6, TNRC6A, ODAD1, PLIN2, PGBD5, STAG1, PPARD, IL21R, COG6, ARID1B, CYP4F11, SEC24C, HEYL, PLCXD1, SRP54, NSUN5, CHRNA10, MGAT3, VCL, GRM5, TENT5D, ZBTB7A, PRKCG, YTHDC2, CNMD, NTRK2, SEMA3A, ACTL8, SEMA3C, OVCH2, APOBEC3G, ZBTB25, ZNF490, ATR, WDR17, KCTD11, TPP2, MYO1F, ADAMTS12, PRKAA2, AKAP17A, BUB3, BRICD5, CD5L, C3, DNMBP, FAM47A, DBH, SERINC4, PIP5K1C, IARS2, ABCE1, CDH23, ANKRD17, FIGN, HLCS, GTF2I, MAPK8, RUNX1T1, OR13G1, OR4C16, CA5A, POLG, LRRK2, ZNF285, ATP2C2, CDK8, TAF6L, MYO18B, PEX26, MYT1L, C9orf152, DEPDC5, ANKS1A, SHISA9, PTPRZ1, NFKB2, PTPN4, ACRBP, HHIP, PTPRT, FAM110B, VPS53, DNAAF4, CYYR1, DHX38, CD248, MYOZ2, EFCAB6, NSFL1C, OR4D1, TMEM87B, ANK1, ALS2, KSR2, SPATA31A3, ZFYVE26, AFF2, SLTM, C16orf96, RXFP3, POT1, SRGAP1, BARD1, H4C13, ELMO2, SLFN13, DGCR2, EPC1, NUP88, LENG8, PXMP2, KATNB1, DSCAM, VPS54, AOC2, ATAD2, MRPL37, KRTAP13-4, CEP63, NEK8, PKP1, RSPRY1, APPL2, ULK3, GADD45GIP1, OBSL1, EVC, CDHR1, ERCC2, OR2AG1, CHRNA4, NCOR2, ZNF160, ZNF124, FNBP1L, RDH12, GSE1, SHC4, VPS8, VCP, HNRNPM, GPR183, FRG1, PGGT1B, XDH, PRKCQ, ZNF318, ASTN1, OR4C11, PNLIP, SETD1B, FNDC1, SMAD9, L3MBTL1, ZNF804B, RIPK3, KRT35, SERPINA12, DGKB, UBA7, PLCL2, DPCD, GYPB, ZNF99, SIPA1L3, CACNA1D, CABIN1, GRIN2C, TINF2, PCM1, FGFR1, MROH2B, FBXW5, TRRAP, RRP1, PTCH1, ABCA13, SLC22A25, RUFY4, KRT79, PAXBP1, THBS2, LYST, DNAJB12, TPRX1, COL9A2, FKBP8, POLA2, NIPBL, ADCY5, XKR4, SPAG5, TASOR2, TTC28, SFTPA1, IPPK, PSG2, GRIK2, PSG1, ATMIN, EXOSC9, SNU13, MMP19, CLDN14, B2M, COL14A1, USP34, OR5B12, KMT2A, MUC5B, SLC12A1, NEB, CHD8, CYP11B1, AMIGO2, TPM3, RBKS, MADD, MUC4, LRRC4B, PGAP6, PRSS35, ABCA10, PMEPA1, BOD1L1, GKN1, LILRB4, ARNT2, SLIT1, ADAM28, DENND1C, PTPRQ, HCN4, PRH2, SNAI3, POSTN, LMOD2, TNXB, DCAF11, SUPT5H, SIPA1L2, MS4A14, SULT2B1, CAPZA2, KCNT2, NID2, DPY19L2, WARS2, SENP2, ITSN1, MYBBP1A, SCN9A, CBS, CYLD, CHST2, KCNJ15, NTRK1, TPR, EXOC8, PLEC, PDE9A, FAM47B, AKR7A2, NMT1, HRH3, TMC5, ZMIZ1, POLD1, BLNK, RAP1GAP, PLXNA2, PAX4, LRRN1, DOCK4, RIF1, SLC35D2, MT1F, FAM120A, RYK, TAX1BP1, FGF16, NRG1, PRRC2C, CNTNAP3B, EXOC4, VILL, MAGEC1, PLTP, S100A16, FIG4, NACAD, DYNC2I2, ERBB4, INO80D, ZNF30, SPG7, TLE6, FMO4, ZC3H12D, EPYC, PCDH20, RYR2, ETV1, COL6A3, POTEF, OPLAH, XRN1, MUC12, GSX1, ALMS1, ATP1A4, CUBN, FER1L6, DNAH9, GAN, NUTM2G, PDZD7, ZNF676, CMTR2, ASPM, BDKRB2, STK32C, PBX1, SCML1, FUS, ANKFY1, IGHMBP2, SDK1, C11orf24, ZFP36L2, CASKIN2, KHDC3L, KRTAP10-1, SLC2A10, CTBP2, HRNR, MAN2C1, EARS2, SPOP, PCDH7, DNAH17, RTN1, OLFML2B, PCDHA7, PTPRU, ARHGAP25, ZNF541, VPS52, GJA1, MAB21L2, MPHOSPH10, WDR91, RP1L1, OR2M4, SLC47A2, CD109, MMP24, ZNG1B, KIAA1217, ZNF423, CCSER2, OR9A4, HSPA1L, AUTS2, KRTAP4-5, FNDC11, DEDD, CHDH, SEC23B, CHD9, ZNF862, UVSSA, XKR7, ABCA3, REPS1, NOM1, GRIA2, TGIF1, SMG5, WTAP, GABRP, NXF2B, PCDHB12, EPHA10, MTUS2, PIK3CD, RPL8, EPHB3, SARNP, RUSC2, CCDC102B, SMPD4, ACE, CC2D2A, TUBAL3, PPP1R3A, ACTL7B, NEURL4, XYLT1, BICDL1, ZNF583, FN1, CLRN1, CADPS, KLK12, CCSER1, PFKP, TNS1, PLXNB1, NCOR1, HMGCR, SFI1, FA2H, HLA-G, SCN10A, FERRY3, MYO9B, FHOD3, NLRP5, IL17RA, SYNPO, TRIM9, ARFGEF1, PRAMEF10, MTRR, RABEP1, OR6V1, URB2, EPHB4, SLC9A7, DCSTAMP, DNAH14, PDE4A, SLC26A7, CUTC, FARP2, ACTR5, FCGBP, RPS6KA5, GRN, DNAI2, FLRT2, MRPL52, SLC44A5, TVP23A, PKHD1L1, RNF180, RBM15, SLC5A5, COL5A2, SNX30, TRIM59, MAGEE1, DDX49, FAT2, LEKR1, AHNAK2, MST1, PMS2, SERPINB3, ZNF543, NKAIN1, NPSR1, CTNND1, PCDHGC5, NDUFS3, H2BC14, YLPM1, ITGA9, GCNT2, MRPS18C, MPZ, EPHA3, OR4A5, FYCO1, ZNF564, GOLGA6L1, TRIOBP, ITGAX, UNC79, SPATA21, TDRD9, VWCE, STX5, MAF, CACNA1H, CYTH4, RTL6, CFHR5, ACSS2, GPSM2, TMTC4, DSP, PRMT3, SLC12A5, CNR2, MRPL10, MTUS1, HIPK2, AMBP, PHF8, SCP2, ADCY2, FLNB, CACNA1A, TUBD1, PCDHA12, NME9, ATRN, SCAMP4, MUC16, ZC3H12B

Column: oncotarget-06-22179-s002.xls-Table_S3-Unnamed_9
Caption: tissues that encompass normal tissues, PTs, and CLMs from 19 CRC patients with CLMs (**Supplementary Table S1**)
Genes (197): KRT73, SLC2A1, ZNF540, NPM1, CST1, APC, SETD2, KMT2C, UBA2, STK36, NR1I2, TIMP3, SHPRH, TP53, EML6, FAH, ZBTB41, TMTC1, FLG2, TTN, BAP1, LMF1, ARMH4, BCL9L, PLEC, AGAP1, HK1, ZNF793, MYB, RRS1, CTH, CCKBR, CCDC32, UTP25, RIMBP3, TBC1D12, CCR4, CMSS1, SCN8A, ERCC6, RUBCN, ZNF184, OR1F1, ZFP36L2, ALPK2, ADGRD1, RNF216, CLEC2A, MTMR7, SLC22A13, RBM6, GABRD, CCDC28A, ARFGAP2, BNIP2, XRN1, ZDHHC8, TTC33, ORMDL2, UNC13C, FAM47A, ZFHX4, FER1L6, MESD, FAM219A, CTIF, SUSD2, ARSJ, SLC43A1, NBN, BNIP5, CPB2, FOXP4, EGF, KRTAP10-6, AHNAK2, DMD, SACS, STARD9, TRIP12, FAM133B, FUT5, MUC16, RAB40C, ACBD5, WWP2, TUBA3C, FAHD2A, CCT8L2, PAEP, BKGD, EPHX2, PRRG1, HMX2, SOCS5, CD244, CTNND2, PDZD2, AXIN2, NBEAL2, NOAZFP, ZDBF2, XYLT2, SLCO6A1, ZNF7, VPS13C, CEP112, LRP1B, NAXE, EPN2, ZNF772, STK32A, IGSF9, NEUROD6, OR9Q2, DUOX2, ATXN1, PCID2, IGF2R, MAGI2, PIBF1, CACNA2D4, INPP5A, ARHGEF17, DPP3, RESP18, MYH8, ASPM, EGR1, TRDN, TLK1, OR5D18, ZNF521, ASAH2, OR4K17, GPR15, SPATA16, KRTAP25-1, DES, ARHGEF11, RPE65, FBXW12, JAK2, DDB1, MUC2, IFI44, WNT16, CCT3, ZCWPW1, FYB1, CDH24, HERC5, PRSS12, MYO1A, OR4X1, INVS, SLC71A1, NAALADL2, CEPT1, TRIM51, ACIN1, KRTAP4-11, MIDN, PLA2R1, E2F8, TOPBP1, FSIP1, NR2C2, MAGEA4, MIA2, DMTN, FRAS1, SFMBT2, BAIAP2L2, GSDMA, AOC3, ARHGEF3, LCE4A, SCAF4, FAM9A, GABBR2, XKR4, PHC1, NXPE1, SBSN, FAM193A, NTMT1, MSH6, MARK4, FGGY, ZNF776, LRP8, CC2D1A, SMCO2, NEK1, SPRR3, DOCK10

Column: oncotarget-06-22179-s002.xls-Table_S4-Unnamed_6
Caption: tissues that encompass normal tissues, PTs, and CLMs from 19 CRC patients with CLMs (**Supplementary Table S1**)
Genes (1632): KCNQ1, CNNM2, PDE11A, ELMO2, XRN1, CDH1, RPS20, CDC27, SMC1A, WASHC5, GK5, ATP6AP1, SPG11, LPAR1, PIGU, DTX2, TRMT1L, ESYT1, BLOC1S5, TNK2, RNF115, USO1, ZNF548, TAF1C, FBXO41, ZNF180, PCNX3, MYO5B, ZNF669, HNRNPA1L2, BMAL2, MED23, FAM177A1, MCCC1, PTPN4, NUTM2A, INTS4, PAN2, SYNPO, SEC23B, GCC1, DSG2, PMCH, POLG, RCAN3, DOCK1, GSE1, VPS13B, USP8, TOMM70, MCM4, BCL9L, ZFTA, GTF2I, NEXN, CDKN2AIP, LILRB4, NET1, PEX13, AUTS2, EIF3A, TMC5, ACTR2, NEIL2, TRMT44, FUBP1, SMAD4, KRABD5, KLHL8, SNU13, NFATC2, EPHB3, NF2, UGGT1, KMT5B, TMA16, FAM120B, BOLA3, MYBL2, RELCH, IDNK, SEMA3C, PIEZO1, ZNF490, NBPF11, SUPT7L, ABCD3, RAP1GDS1, UBXN11, EXT1, USP30, FNBP1L, ZNF776, SPAG5, GSPT2, SLC35D2, TSG101, HUWE1, SMARCA4, SEMA3A, DDHD2, LTAP1, PGBD5, TSR3, TRIOBP, GCA, RRP1, IARS2, SLC2A10, ZNF579, ZNF598, SLC44A3, INTS8, PMEPA1, QSER1, MED24, SECISBP2, PCM1, TOP2A, PPP2R1A, DUOX1, UPP1, AFG1L, SLC27A4, HOOK2, NSUN5, POLR1F, FYCO1, SSBP3, C11orf24, TRMT61A, PEX10, QPRT, MICAL1, DDX20, SLC24A1, ROCK2, C3, SPAG9, FNIP1, UBE3C, CAPN15, ZNF277, SCFD1, GAA, FAAP100, REL, STK25, HMGN5, FLNA, POLD1, CHDH, ZNF106, ALG1, HK2, SIK3, ZNF28, RNF145, SELENON, CHST5, CENPE, PKD1, CYB5R3, PRPF19, RLF, ARID1B, GRPEL2, THAP4, TRAPPC6B, WNK2, SOAT1, IL17RA, DENND1A, DYNC2I2, SLC9A7, PPP1R12B, HSPH1, LIPE, MIER3, USP40, B3GNT5, PLXNA3, CEACAM19, CTNND1, AGO2, MCF2L, TMX2, TOMM40, GPSM2, AP2B1, VPS45, MBD1, AKAP8, BICDL1, TLN2, ZNF862, TANC1, COBLL1, PASK, CUL9, PLEKHA7, ABCA3, DDX54, NID2, GGA3, GLB1L2, SETD1B, MED8, AGO3, SPIDR, GATA2, BTBD9, PLCXD1, FAM133B, ESPN, SNUPN, INTS15, KDM2B, MBNL1, CCSER1, CENPQ, FRAS1, ELMO3, ZC3H14, VIPAS39, RAB8B, CPSF6, MLXIPL, DPH6, MOV10, PHF2, AP1G2, SMYD4, GALNT3, SPAG7, PPARD, MTRR, SOX4, ZNF845, GTSE1, ACSF3, STAT5B, HTRA2, NIPBL, EFNB2, NCKAP1, EXOC8, PMS2, EEF1G, GRSF1, DMAP1, ZNF423, PAPOLA, ARID5B, SEMA4C, TPP2, CNOT4, CCSER2, TTLL11, PEX26, CARD10, ALDH16A1, PCDH20, C1RL, ZNF622, HNRNPC, TSFM, TOPORS, DNAAF5, LTBP2, RIC8A, SOX9, EHBP1, RBM45, JAG1, DEDD, TRIP11, ACTR8, TINAG, DICER1, MPHOSPH10, SMARCD2, SMG1, CNOT1, RIOK3, ABHD17A, ATG2B, NOC2L, ZFP36L2, TMTC4, GAS2L1, ZNF143, ARMH3, SMARCA5, BANP, BLNK, DRG2, TMEM87B, RBM12B, CAMSAP3, PEX6, GRB2, IFNLR1, PHKA2, UBR4, DPF2, DET1, ERI3, OPLAH, CAPN10, PSMC2, YJU2, ATP10B, PDCD11, FAT1, JUP, DDX50, TFDP1, AK4, SLC26A11, ARHGAP44, PTPRA, HOXB4, HIRA, MRPS18C, AFG3L2, PKP4, GMPS, PCDHGA6, WWP2, ACYP1, PTPN11, CDT1, SMCR8, DNMBP, TMEM131, SEC24D, ING2, CRIM1, CAB39L, CDK10, CHRNE, PRKCZ, ZNF468, EPS8L1, ARHGEF5, NBN, SETD5, CMIP, PWP1, STIM1, EEFSEC, MX2, FXR1, KHSRP, ATP13A1, NEURL4, CIC, TAX1BP1, POLR3A, RPL7, ABHD4, PLA2G10, GJA4, CYFIP1, SSH1, STX5, MED16, NUP37, FCHSD2, MUC12, ZNF33A, PIGR, SRM, STXBP2, EPPK1, MED4, SERINC3, DDX27, NFIC, NBR1, EPAS1, AFG2B, USP12, TFB2M, MTRF1, TTC3, POF1B, SCML1, ZNF318, TNRC6B, KLK11, TNRC18, CCAR2, ARMC5, NSRP1, TAF1, H1-2, ARHGEF18, DNAAF4, QNG1, USP1, LRPPRC, NECTIN3, KANK2, WBP1L, ME3, ZNF564, ESF1, PPFIA1, CIAO2A, MYB, NKAP, CADPS, EIF3I, MAP7D1, CCT8, LRRC14, TSC2, PAM, ARHGAP32, ADAM8, MAP4K5, PTPRG, KARS1, MIA3, TNS1, ALMS1, UTY, MTNAP1, RABGEF1, ANKRD11, PLLP, JADE3, HNRNPDL, TPM3, WASL, IPO5, SORL1, SCARB1, RBM25, COA7, DHX29, ZFP64, TRIM29, CUX1, PABPC1, CTU1, TCF20, RHPN2, CNTNAP1, SARNP, RAET1L, CHD3, TEP1, FBXW5, MRPL10, PDE5A, SERP1, CCDC149, SON, ZNF439, RNF10, HERC2, ZNF701, MRAS, UTRN, UBE4B, CDK8, DHRS11, PPP3CA, ZBTB11, AKAP17A, MMP14, POP4, IGFBP7, FLII, SAMD9L, PRUNE1, SMC4, ZNF184, ANKS1A, TFAM, SETDB1, ARHGEF3, SEMA3B, GPR155, CUL5, IQCB1, BRAT1, UVSSA, CXXC5, GNL2, KNOP1, PPARA, RSPRY1, ASTE1, SHROOM1, RABGGTB, XRCC5, SART3, ITGA2, RGS12, ABCA12, CHD9, VKORC1L1, SRCAP, TMEM101, ADGRG6, UBTD1, CTSK, ALS2, CASKIN2, RPL9, TTYH3, ARSL, SACK1E, CTSL, INAVA, CEP170, RAPGEFL1, CACNA1D, AKR7A2, PLEKHG6, USP36, COX15, BDKRB2, ZNF317, IGLL5, ACACA, NR3C2, NBPF10, JAKMIP3, TP53I13, SNX25, TARS1, NUP205, PLXNA2, CDK12, VPS26A, CPXM2, NR2C1, MAPKAPK5, TOR3A, FIZ1, CTSO, SRSF6, TEX2, SLC4A1AP, TNKS, ZNF644, TIGD5, ALG13, TTC28, PIK3CD, MRNIP, USP54, PSEN1, CUTC, PLK4, PINX1, RALGAPA1, SRSF11, HDAC4, ZBTB5, TP53, PRR14, SERPINI2, LMCD1, PPFIBP2, NES, UBAP2L, EFR3A, RTL6, DCP2, ZC3H4, FHIP2A, RNF41, ZMYND8, CHST2, FAM3A, AKTIP, PLXNB1, EARS2, GABRE, TMEM168, POLRMT, PDCL3, ADISSP, KSR1, LSS, NMT1, RPS6KA5, GNAI3, LZTS3, SULT1B1, KRT10, FTSJ1, GBA1, ABHD5, ACAP3, FILIP1L, DPM1, MT1F, SNX17, CCNL2, ADGRA3, PODXL, FAHD1, COLGALT1, NUP88, PRPF6, ATP11B, SCAMP4, BRPF1, SEC24C, BRWD1, SPTAN1, COXFA4, KMT2D, MGA, RDH12, ACVR1B, LRRC37A2, RESF1, CRCP, BCAR1, USP7, RAI1, GOLGA8B, PFKP, EIF2B2, CXCL12, FARP2, ATG16L2, MAN2B2, GOLGA2, MYBBP1A, TTC13, MTUS1, SAC3D1, IRS1, INTS10, WDR12, NCOR1, NDUFA5, SMG5, BCAS4, KCNMB4, ACTR5, ATN1, ZDHHC3, VPS35L, DGCR2, CEMIP2, RAB3GAP1, ULK3, PLAUR, HMGCR, AMPD2, C9orf152, MAP3K10, TEC, HCFC1, GPAA1, RYK, IL13RA1, CTSF, VPS51, ARHGEF12, PIK3C2B, MAP4K4, GAL3ST2, RNF103, PIKFYVE, PHF13, TRIM2, C19orf47, PPFIA3, SYMPK, RBFOX2, MIS18BP1, TGFB3, VPS8, NNT, PRRC2C, LMTK1, ZNF865, ZNF224, ALPK1, VIRMA, NBPF15, ALG1L2, AKAP12, UBA3, TRPM4, ATAD2B, MTAP, ZBTB7A, SLCO3A1, PLEKHO1, CEP350, LGR4, TUBA1A, PPIG, TFCP2, CTSC, LRP1, SBF1, CNOT8, ASB13, AMIGO2, POLA2, ZBTB44, SUZ12, SI, DUS3L, UBE2Q1, LCN12, SORBS3, CIZ1, VWA2, BIRC2, IGHMBP2, ITGA6, SCOC, MRPS35, CSTF3, CYB561, MAN2C1, SUPT5H, PRADC1, ATG3, SULT1E1, SH3PXD2A, KHDRBS3, COG4, FAM91A1, CHRAC1, OSBPL1A, TAPT1, MET, EXOC1, NELFA, MYCBP2, ASH1L, SESN1, DOK2, NCOR2, ZSWIM8, FLCN, ZNF282, MTIF3, SAXO6, TMEM94, DST, BEAN1, RHOQ, COG7, TTN, RO60, NAP1L1, ATMIN, PAXBP1, WWP1, ANKRD24, BAZ1B, ECSIT, PPP1R12A, ABCC10, PTEN, DDX11, ZNF44, KMT2B, GNE, CLN8, KMT2E, R3HDM1, SMG8, SLC12A6, DCLRE1A, ATR, ATAD2, FKBP15, PDE12, NFE2L3, MRPL38, GXYLT1, TRAPPC12, POLD3, BTBD7, NXPE4, GJB4, SEMA4G, REX1BD, PALS1, TBC1D12, NARS2, MEA1, DHX33, DOT1L, TYSND1, SLX9, VCP, KLC3, CORO1A, WDR11, TMEM179B, ACTL8, TRAPPC11, DCTN1, B3GNT3, ATXN7L1, S100A16, RCN1, HNRNPLL, NEK9, CTBP2, RPL22L1, SCAF1, ZNF316, RNPEPL1, KIF13B, HNRNPM, PDE4DIP, SMAD3, CASP1, RPS6KA2, THEMIS2, MKNK2, DGKZ, COL27A1, ACO2, TLE6, BMPR2, EIPR1, FRA10AC1, NSD2, TMEM47, PROM2, RPAP1, SNAPC3, DGAT1, BLZF1, VCPIP1, ZNF672, ABLIM1, DOCK10, CRACD, GTF2F1, NBPF8, ZNF808, NOP58, ZBED1, ZNF783, PSPH, VWCE, NPIPB5, POLL, AKAP9, HOXA3, GATAD2A, EDRF1, ARHGAP8, CYP3A4, MTERF4, TLK2, NAIP, KRT18, PGGT1B, B4GALT2, C1orf50, PPP4R3A, SLC38A5, STING1, RAI14, SPTLC1, PCDHB7, STAB1, LPAR5, CFAP410, SCP2, TUBGCP6, BRINP3, COG6, MTREX, NAA35, STAP2, ZNF397, KMT2A, EPHB4, WTAP, FBXO30, DDX49, TAF15, SLC35F2, MUC3A, ZNF532, SLTM, KDM6B, CRAT, ACOT11, GCN1, ELL, INTS7, FBXW7, NPEPPS, COPS8, NOP14, CLPTM1L, RASAL2, DIDO1, MYO10, IRF7, BMP2, NDUFS3, SLC29A3, COL7A1, IGF2R, KCTD9, METTL15, EXOC7, AHNAK, MADD, BLTP2, CHAF1A, L3MBTL1, CCT4, CCNYL1, USP38, MICAL3, ELP5, TP53BP1, DEF8, TARS2, ATP7A, TESK1, WARS2, TCF7L2, MTA3, DHX37, AHI1, RPL36AL, BPTF, NEK8, RHOBTB3, TCOF1, VPS53, AZIN1, IFNAR1, COQ8A, MTR, RSL1D1, SLFN11, PIK3CA, HELZ2, FMNL2, EPC1, ZNF236, RND3, HGSNAT, SPOP, CDK11A, PIP5K1C, LARP7, PHF3, FCHSD1, DDX39A, BARD1, GAPVD1, ZNF155, SMPD4, INO80D, PIPOX, IL17RD, KDM2A, TPD52L2, GRK5, TLE1, IMPA1, ENKD1, BUB3, FOXN3, ANKMY2, KCTD11, C3orf38, KRAS, SNX13, ARID1A, SLC39A4, ZNF91, MYO9B, SPIN4, SIPA1L3, PTPRJ, CSDE1, ZNF33B, ITSN2, B2M, PGM1, ACAD9, LPCAT4, CEACAM7, AKAP11, PTBP3, NPNT, OTULINL, MYRF, JAML, PIGG, RASAL1, KLF13, CYP51A1, CCDC66, FA2H, STRN4, MINDY1, ANKRD26, CHMP1A, TAOK2, RPS8, DMD, HGH1, EPDR1, VPS54, ALDH1A1, FBXW11, FASTKD5, ATP2C2, ZNF302, CHD7, PRR5, BCAR3, IL6ST, STARD3, PI4KA, ZBTB10, NSMF, SSU72, PPP1R26, UBN1, YKT6, ITGB4, VILL, ABCE1, NHSL1, RERE, COBL, RIF1, SMG7, PRUNE2, PGAP6, NT5C3B, MAST2, RPS24, PPP1R3G, CENPF, IFT43, CEP170B, HNRNPL, EPB41L1, GMCL1, THSD4, LRP5, EPCAM, SENP2, NLRC5, GALC, FANCA, TAF5L, HKDC1, EPHB1, AKAP13, PLEC, PKP3, RPN1, THG1L, HEATR1, ITPKB, LCP1, CAPZA2, ATP9A, CELSR1, BUB1, RREB1, RBM33, SBNO2, TGIF1, TAF4, TRIM31, KIF16B, MED6, BCAM, CPSF1, ZFYVE26, TTC17, DNM2, CSNK1G3, SHROOM3, RPP30, HSPBAP1, USP10, SPRING1, PIGH, NOTCH1, SNRNP200, SNX6, U2SURP, QTRT2, NBEAL2, OSTM1, SDC3, HLCS, ATP13A3, STRN3, SDC4, GALK2, FBL, DPP7, CIRSR, CHEK1, FOXM1, TRAM1, MPRIP, CDK13, FAM76A, CHEK2, DHX30, ELF1, CDR2, CDC37L1, FGFR4, ANAPC1, TRMO, COL15A1, GBF1, SDC1, CWC25, KANSL2, RBM15, HDAC3, SPTBN5, POT1, AZI2, PLEKHB1, NIPSNAP2, CUL2, LRSAM1, ANKRD36, KAT6A, ODF2L, RUFY3, ALDH1B1, GPA33, ZNF347, SEZ6L2, PKN2, LGALS9C, UTP14C, ATRX, MAD1L1, OBSL1, RAD50, NOM1, SVIP, RASA1, C8orf82, ATG2A, POLR3H, ANKRD17, SLX4, NPL, CLPX, TIMELESS, SRP54, HIPK2, MARK4, MCM9, PRKDC, MFHAS1, EHD4, GLYR1, CNKSR3, CORO1C, PTPRK, POP1, SNX15, CIRBP, TLR4, GLA, SND1, INPP4B, RUSF1, ENTPD5, WASHC1, RABEP1, YBX3, KIAA1217, CDHR5, LGALS9, CDHR1, TMBIM4, COL6A1, AHCYL2, C5orf22, TXNDC5, FHIP2B, CTDP1, CYRIB, IFT54, UPF3A, PTN, CTR9, TMPO, ERMAP, NFE2L1, NKTR, ABCF3, PHTF2, GGNBP2, TESK2, NFIX, BCLAF1, DISP1, SF3B3, ROCK1, WDR44, MUC4, TNC, NUP98, SYT13, MYH9, ING1, RHBDF1, TNFRSF10B, DNAJC2, SASH1, CMTR2, WHRN, KMT5C, BOD1L1, KANSL3, SPECC1L, VANGL1, ARHGEF9, ATRN, SGK1, ZNFX1, COL3A1, MME, TOP2B, RRP7A, POGLUT1, ATM, UBA7, UTP15, GAB1, MUC2, MEGF8, PISD, MEIS3, TM7SF2, ZNF506, PXMP2, STAT6, HIRIP3, ZC3H18, ZNF234, MCM5, FDPS, OBSCN, DIS3L, AOC3, INTS1, ATG5, LLGL2, CARS1, MKI67, EEF2KMT, CUL7, TINF2, TRPM7, MAGI3, MIIP, TDP2, FOXP4, WSCD1, ARID4B, DLL4, DNAJC17, UPF1, SETX, FUS, PHRF1, IRF2BP1, SLC25A44, VPS13D, ZNF267, ATL3, TYW1, IQCE, PDZD8, HDAC2, ARFGAP3, TYW2, KLF4, NPDC1, GLS, NEMF, CCDC150, XYLT1, HSPG2, BRD9, PDE4A, NTHL1, BMS1, PARP8, KLHL17, PLEKHA1, EXTL3, PER2, EDF1, PPP4R3B, NAE1, BBIP1, TNPO2, COPB2, HACD2, SMURF2, ZNF92, NFXL1, NUS1, ESD, CLP1, ZNHIT3, SIPA1L1, HDHD2, FABP6, MGAT3, ZBTB17, HERC1, PCNX1, VPS9D1, SPAST, ZFPM1, TGFBR1, BRD4, PBX1, USP9X, DIS3, LMOD1, LDAF1, DYSF, PLEKHM2, FMNL1, DYNC1H1, TPR, ADAMTSL2, SULT2B1, MIDEAS, SPG7, EGFR, PTDSS2, DDX56, HOXB9, LRP3, APOBEC3G, CFTR, KIF11, SMARCD1, PDPR, SYNE2, ZNF737, NCSTN, RND1, LENG8, TRPM2, TGFBR2, GMPPB, FKBP8, ZMIZ1, NAT10, SMPDL3B, WBP4, RAB12, PKDCC, DHCR7, DPP9, ADAP1, RAB3IP, TAF6L, DTX3, RPUSD4, AGRN, GALNT18, TOP6BL, EEF1AKMT2, CDS2, IDUA, USP43, SLCO2B1, MUC20, SGO2, MYEOV, CYLD, LEMD2, LBR, SFI1, MBD6, AGAP6, JMJD1C, ZSWIM3, SNAP23, ZG16B, SOCS4, NUFIP1, FCGBP, MCTP2, USP18, LYPD1, ATP11A, FUT2, NAPRT, YLPM1, JAK1, RNF123, SUCO, RNF213, URB2, TP53BP2, APPL2, PCID2, USP6NL, KANK1, WDR24, DIS3L2, NLE1, ZNG1E, RNF8, NEK2, MRPL52, ARL14, ESRP1, ELAC2, ZNF641, PPP4R2, MPHOSPH8, RAB5B, ERCC2, TTC1, XPO4, TASOR2, MRPS6, SNRNP35, CMC1, SOS1, ZNF552, FBRSL1, KAT7, FZD1, ANKRD12, ACADS, ROGDI, ZNF799, TCF3, RALBP1, PARP2, SRP9, PLCB3, DVL3, CTU2, ATP5F1A, LARS1, CCDC88B, SUPT16H, DHRSX, PANK4, ZBTB6, SBF2, LTBP1, HELZ, PIAS4, GBP1, KIF3B, UBQLN4, PAWR, NOP53, LAPTM4A, KIAA0753, FBXO46, B4GALT5, SPNS2, CADPS2, IGSF9B, SLC6A7, CRY2, WDR6, VRK2, DMBT1, DSP, CASP5, C5orf24, SMARCA2, KCMF1, PPARGC1A, COG3, ZSWIM1, MRPS18A, HDLBP, METRNL, USP24, INPPL1, CDRT4, ERICH1, MXD3, ESPL1, EPRS1, RHEB, DIP2A, MRPL37, GNPAT, CEACAM3, FBXO8, DAB2IP, DCAF11, ZMYND11, SIPA1L2, ZNF444, ADRA2A, ANKRD36B, FHOD3, RAC3, PSD4, ATE1, TMEM63A, SPATA20, DCBLD1, USP9Y, OLFM4, SSR3, OSBPL11, IL1R2, YIPF3, RBMX2, ANKRD42, ATG16L1, FREM2, CDK5RAP2, PTCH1, DEPDC5, NUP214, ZNF320, GANAB, EXOSC5, VCL, MUC5B, KAZALD1, LLPH, EPHA10, GATAD1, PCNT, APC, PLEKHG3, SLC71A1, DHTKD1, APOBR, DDIT3, DHX36, CRTC2, SNRNP48, RNPC3, VIPR1, FLNB, ANKFY1, NPIPA1, CC2D1A, FBXO38, FBXO25, PLCD1, TNFAIP2, COL9A2, EML3, EXOC2, THUMPD3, RPL7L1, SYF2, NAGPA, FCHO2, TGOLN2, UBTF, SCMH1, FNIP2, CDC16, WSB2, WFS1, TMEM87A, YTHDC2, CABIN1, IPMK, REPS1, C1D, ANKRD10, PRMT6, SAV1, COX7A1, MECOM, FIG4, LRIG3, MIGA2, NRP2, RTEL1, ABCB8, CHD2, PPIP5K1, NUP188, STARD13, PCDHB16, FAM120A, TAF3, TBC1D14, RNF114, PRKCA, MAP3K9, MDN1, RIPK3, COPA, CYP4X1, TUT7, SNX30, PLEKHH1, RALGAPA2, HLA-A
